Gene lists read by software from the paper's tables and supplementary files (Rummagene). Names were converted to human gene symbols, whatever the organism studied; row order is not kept.

Genes (13): ANKRD11 BNIP3 CLN8 DRC4 GLT1D1 LMBR1 LY6E MGMT PANK2 PRKAR1B TUBB2A TYMS ZFP28
Column: oncotarget-06-18105.nxml--Gene_symbol
Caption: subgroup, potentially linking subtelomeric methylation pattern to alternative lengthening of telomeres (ALT) (Figure 3A). 19**2**  Integrative analysis of hypermethylated and underexpressed genes in ATRX-low patientsATRX-lowGAS8MGMTCLN8LMBR1BNIP3LY6EZFP28GLT1D1TYMSANKRD11PANK2TUBB2APRKAR1B

Paper: PMC4627238
